Paper: PMC5968830
Source: Rummagene, which extracts columns of genes from supplementary tables. Genes are given as human symbols even where the study used another organism, and not in the table's order.

Column: v1.xml-Table_1-Gene_s
Genes (22): FGA, RGS7, NKX2-5, LRCH1, PDE3A, KCNK3, FOXF2, ZCCHC14, ABO, PITX2, SH3PXD2A, MMP12, ANK2, PRPF8, EDNRA, CASZ1, CDK6, WNT2B, TSPAN2, ZFHX3, TBX3, SH2B3
